Paper: PMC9626569
Gene lists read by software from the paper's tables and supplementary files (Rummagene). Names were converted to human gene symbols, whatever the organism studied; row order is not kept.

Column: 41598_2022_22744_MOESM1_ESM.xlsx-ST7-Unnamed_5
Caption: binding domain sequencing (MBD-Seq) and MDD cases and controls from both blood (N = **1**)  Supplementary Information 1
Genes (99): BEGAIN CCNY CD300A DDX43 TMEM80 ZFP36L2 AGPAT2 FRMD4A GFRA4 FGF20 SKI OR56A3 GLB1L GALNT6 IRF8 HCAR1 COX7A1 SCYL1 PPP2R2A HOXA2 ABI3 TLR5 MCCC1 ASPHD1 L3MBTL4 C19orf84 ZNF75A RNF182 CLDN15 DISC1 FMO2 DRGX KNOP1 ZNF154 NDUFAF1 GRAMD1B SFT2D3 ARHGAP23 ELAVL4 ESRRG S100A13 MYOM2 DAOA APEH RYR2 ATF5 KCNG2 NKAPL PCDHB7 LRTM2 USP6 LACTBL1 TNNT3 GPR84 KIAA0930 H1-1 FAM133B ELMO3 CCDC197 CERS3 TACSTD2 STPG4 CD14 LIMK1 GNE CDC50B FAM53A RARRES2 IL17RA RPTN SCRT1 ZNF695 ZNF512B CFAP161 ZSCAN10 ZNF562 AMZ1 H3C6 USP36 TMEM52 ECT2L SPICE1 NRXN1 ZC3H12D LHPP ANXA6 TAPBP GADD45B VMA22 NPFFR2 NXN CMTM2 PON1 CCDC68 FAM241A NHSL1 ACADVL PCDHA4 GALNT9

Column: 41598_2022_22744_MOESM1_ESM.xlsx-ST7-Unnamed_6; 41598_2022_22744_MOESM1_ESM.xlsx-ST8-Supplementary_Table_8_DMP_meta-analysis_results_for_probes_contributing_to_the_identified_DMR
Caption: binding domain sequencing (MBD-Seq) and MDD cases and controls from both blood (N = **1**)  Supplementary Information 1
Genes (100): FGF20 HOXA2 S100A13 GLB1L NPFFR2 ELAVL4 LRTM2 ZSCAN10 OR56A3 AMZ1 MCCC1 TNNT3 MYOM2 APEH AGPAT2 NXN KNOP1 LHPP TLR5 L3MBTL4 CFAP161 GPR84 USP36 C19orf84 LIMK1 LACTBL1 PON1 FAM133B H1-1 NRXN1 FRMD4A ACADVL CCDC197 GALNT9 NKAPL ABI3 GFRA4 RARRES2 ARHGAP23 NDUFAF1 CD14 CD300A DRGX ZFP36L2 ZNF75A ZNF695 ZNF154 ASPHD1 SCRT1 ZNF562 ZNF512B TMEM80 FMO2 HCAR1 TAPBP CLDN15 PPP2R2A DDX43 TACSTD2 RYR2 DISC1 CDC50B IL17RA SPICE1 DAOA KCNG2 IRF8 SKI GALNT6 PCDHB7 VMA22 USP6 RNF182 TMEM52 ESRRG CERS3 FAM241A ECT2L KIAA0930 ZC3H12D SCYL1 ATF5 ANXA6 PCDHA4 FAM53A BEGAIN GADD45B CCDC68 GRAMD1B STPG4 PRR20G GNE ELMO3 RPTN SFT2D3 COX7A1 CCNY H3C6 NHSL1 CMTM2
